Source: Rummagene, which extracts columns of genes from supplementary tables. Genes are given as human symbols even where the study used another organism, and not in the table's order.

Genes (5): C5 C6 C3 C4A C2
Column: molecules-23-00856.nxml--Concentration_Level
Caption: concentration between the analyte and PQ-6 as described in Section 3.5. As shown in **Table 3**  Results of RCFs (fx) for the five analytes PQ-1 through PQ-5 1C1C2C3C4C5C6MeanRSD/%

Paper: PMC6017852
